Paper: PMC9390884 (part 1 of 2)
Source: Rummagene, which extracts columns of genes from supplementary tables. Genes are given as human symbols even where the study used another organism, and not in the table's order.

Column: Data_Sheet_1.docx-2-Gene_symbol
Caption: from the hearts of the three breeds is shown in Figure 1D. The DEGs **(Supplementary Files 1–3**)  Click here for additional data file
Genes (43): ADAMTS3, ARHGAP32, ATN1, BHLHE23, BIRC7, CD109, CNTNAP5, CSF2, DDX43, DHRS9, DMRT1, DZANK1, ESCO2, GALNT16, GRM7, HAVCR1, HELQ, HNF4A, KIAA1217, LTBP1, LUZP2, MBOAT1, MCMDC2, MYO3B, NUFIP1, PATJ, PLEKHH1, PTPRS, SCG2, SEC22C, SGCD, SGSM3, SHOX, SLC31A2, SLC37A3, SLC9A3, SPATA17, SVOPL, TBX22, TRIM3, TRPA1, TTR, ZNF839

Column: Data_Sheet_1.docx-3-Gene_symbol
Caption: from the hearts of the three breeds is shown in Figure 1D. The DEGs **(Supplementary Files 1–3**)  Click here for additional data file
Genes (20): ADGRB3, CALML3, CALN1, CNNM1, CTNNA1, DMBX1, F13B, HECW2, HNRNPK, LRRFIP1, LRRTM3, LSM14A, MARF1, MTTP, NCOR1, NHLRC3, RPL7, SCYL3, TRMT61A, UST

Column: Data_Sheet_1.docx-4-Gene_symbol
Caption: from the hearts of the three breeds is shown in Figure 1D. The DEGs **(Supplementary Files 1–3**)  Click here for additional data file
Genes (18): ATOH7, BRD1, CALB1, CCKAR, DNAI3, DOLPP1, EML5, EVC, FAM167A, FETUB, METTL5, PCDH8, PIK3C3, RELCH, RIC8A, SACK1D, STARD3NL, ZFHX4

Column: Data_Sheet_1.docx-5-Gene_symbol
Caption: from the hearts of the three breeds is shown in Figure 1D. The DEGs **(Supplementary Files 1–3**)  Click here for additional data file
Genes (17): AGAP1, ALDH8A1, DNAH9, DNAJA3, ENPP2, GZMK, LZTFL1, NAT10, PDLIM5, RALB, RNF17, RNF220, SAG, SDC1, SLC19A2, SLCO4A1, ZNF276

Column: Data_Sheet_1.docx-6-Gene_symbol
Caption: from the hearts of the three breeds is shown in Figure 1D. The DEGs **(Supplementary Files 1–3**)  Click here for additional data file
Genes (18): ACAD9, ACTRT2, CFAP69, DHX57, DOCK2, GCHFR, GLIPR1L2, KCNJ16, LDLRAD1, MGAT5B, MPDZ, PANX1, RBKS, SERPINA1, SLC9A5, STK39, SYNE2, UCP3

Column: Data_Sheet_1.docx-7-Gene_symbol
Caption: from the hearts of the three breeds is shown in Figure 1D. The DEGs **(Supplementary Files 1–3**)  Click here for additional data file
Genes (15): ACTL6A, BCL2L15, BNC1, DNAJC6, FGFBP2, GCNT2, GNL2, GPR141, KCNK16, LRP11, RBM22, SAMD9L, SLCO4C1, SPATS2L, TOB2

Column: Data_Sheet_1.docx-8-Gene_symbol
Caption: from the hearts of the three breeds is shown in Figure 1D. The DEGs **(Supplementary Files 1–3**)  Click here for additional data file
Genes (19): C6, CCDC18, COBL, DNMT3B, EIF3B, EXOC4, FGF13, GJA8, ITPR2, JMJD7, MMP1, NFAT5, NXT2, PAK2, RANBP9, RIMKLB, SEC63, TRPC3, ZNF507

Column: Table_7.XLSX-Sheet1-Unnamed_4
Caption: Click here for additional data file
Genes (589): AASDH, AASS, ABCA13, ABHD13, ABRA, ACACA, ACOD1, ACTL6A, ADAMTS12, ADCY2, ADH5, ADRA1A, ADRA2B, AGR2, AGT, AGXT2, AHDC1, AK2, AK9, AKAP12, AKAP7, ALX4, AMDHD1, AMHR2, AMPH, ANAPC4, ANKFY1, ANKRD1, ANKRD31, ANKS6, AP4S1, APOA1, ARAP3, ARHGAP42, ARHGEF38, ARHGEF4, ASB15, ASCL3, ASXL3, ASZ1, ATF3, ATG2B, ATP11C, ATP13A4, ATP8A1, ATRN, B3GALNT2, B3GALT5, B3GAT1, BBOF1, BBS4, BBX, BCL2L15, BDKRB2, BFSP1, BMP15, BMP5, BMP6, BMPER, BMX, BNC1, BRD2, C1GALT1, C1QL3, C6, CACNA1H, CAMTA1, CARD11, CASP7, CBLN2, CBY2, CCDC18, CCDC34, CCL19, CCL4, CCN1, CCNA2, CCR6, CCSER2, CD2, CDC20B, CDH17, CDH22, CDON, CDX1, CELSR3, CENPM, CENPU, CEP55, CERS3, CFAP144, CFAP251, CHAF1B, CHD6, CHERP, CHODL, CHRD, CHRNA2, CHST1, CHST3, CHSY1, CIDEC, CILP, CIMAP2, CKMT2, CLASP1, CLDN14, CLDN2, CLVS2, CMPK2, CMTM6, CNNM2, COBL, COL12A1, COL13A1, COL15A1, COL24A1, COL4A4, CPNE2, CREB1, CREB3L2, CREBBP, CRHR1, CRISP2, CRY1, CTNND1, CTXN1, CX3CR1, CYP21A2, CYP2J2, CYP7B1, DAGLA, DAZL, DCLK1, DDC, DDX4, DENND11, DENND2D, DES, DGCR2, DHPS, DIPK1B, DLG2, DNAJB13, DNAJB14, DNAJC17, DNAJC6, DNMT3B, DOK6, DPP4, DRC10, DSCAML1, DSE, DTX2, DUOXA1, EIF3B, ELAVL2, ELAVL3, EMILIN2, ENKUR, ENO3, ENO4, EPB41L3, EPB41L5, ERP27, ESRP2, ESRRB, ETFB, ETNK2, EVL, EXOC4, FAM135B, FAM167B, FAM168A, FAM180A, FAP, FAT2, FBXL7, FCRL2, FGD6, FGF13, FGF4, FGFBP2, FHIP1A, FHOD3, FOS, FOXA2, FOXP1, FRAS1, FREM3, FTSJ1, FUBP3, FUT9, FZD8, FZR1, GABRA3, GABRR3, GAD2, GAL3ST1, GALNT13, GAREM1, GCGR, GCNT2, GDAP2, GFRA3, GGT5, GIMAP5, GINS1, GJA8, GKN2, GLI2, GLP1R, GLYCTK, GNAS, GNB3, GNL2, GPR119, GPR141, GPR157, GPR85, GPRC6A, GPT2, GRAP2, GREB1, GREB1L, GRIA2, GRIFIN, GRIN2A, GRIN3A, GSG1, GTPBP2, GUCA1A, GUF1, GYS2, HAPLN1, HBE1, HBZ, HHLA2, HIBADH, HIP1R, HMGA1, HMGCS1, HNF4G, HOXC13, HOXD10, HTR1D, IFNG, IFT52, IFT54, IFT57, IGSF10, IKZF5, IL12A, IL13RA2, IL1RAPL1, IL1RN, IL22RA1, IL23R, IL5RA, INO80, INPP5J, INSYN2A, IQCJ, ISYNA1, ITCH, ITPKB, ITPR2, JMJD7, JPH3, KANSL1, KCNC2, KCNH1, KCNK1, KCNK16, KCTD3, KIAA2013, KIF26A, KLHL2, KLHL35, KYNU, LAMB4, LDLRAP1, LEF1, LGR6, LHX5, LHX9, LIMCH1, LMO3, LONP2, LOXL4, LRP11, LRRC8D, LRRIQ1, LRRK1, LRRK2, LYRM2, LYZ, MACF1, MAP1B, MAP3K19, MAP4, MARVELD3, MAS1, MAST2, MAST3, MAST4, MBNL3, MBP, MCF2L, MCHR2, MED19, MICAL2, MICAL3, MIGA2, MISP, MLC1, MLLT1, MLXIP, MMP1, MMP17, MMP27, MND1, MORN2, MRPL50, MX1, MYBPC1, MYF5, MYH7, MYLK, MYORG, NADK2, NATD1, NAV3, NBEA, NEK8, NF1, NFAT5, NFKBIE, NHLRC4, NKRF, NLGN3, NOL8, NOVA1, NPAS3, NPFFR1, NPR1, NPY2R, NRIP3, NUAK2, NUDT9, NUP93, NXT2, NYAP2, OBSCN, OSBPL5, OSGIN1, OSTN, OTOGL, OTOP3, OVOL2, PABIR2, PAK2, PAK3, PAN3, PARP8, PARS2, PCK1, PCLO, PCM1, PDCD1LG2, PDCL3, PDE4C, PDE5A, PDE6G, PDGFD, PFDN1, PGP, PHEX, PHOX2A, PIK3C2B, PIM3, PLCH1, PLCL1, PLG, PLXNB2, POLG, POLN, POP1, PPFIA2, PPP1R10, PPP2CA, PRDM12, PRKAB1, PRKCE, PROK1, PRPF4, PRR5L, PSTPIP1, PTCH1, PTPN21, PTPRQ, PTX3, PWWP2B, QRFPR, QSOX2, RAB40C, RAB5B, RAB8B, RALGPS1, RANBP9, RB1CC1, RBFOX1, RBM22, RC3H2, RCCD1, RELA, RFX6, RFXANK, RGS11, RGS12, RHOBTB3, RIMKLB, RNF2, RNF208, ROBO1, ROBO2, ROBO4, RPL24, RWDD2A, SAMD9L, SANBR, SARNP, SASH1, SCD5, SCML4, SCP2, SEC13, SEC14L1, SEC62, SEC63, SEMA6A, SENP2, SERPINA4, SERPINA5, SETBP1, SFSWAP, SFTPC, SHANK2, SHROOM2, SIM2, SLC11A1, SLC13A2, SLC15A5, SLC19A3, SLC1A7, SLC20A1, SLC22A4, SLC24A1, SLC25A36, SLC25A42, SLC30A8, SLC38A7, SLC45A1, SLC47A1, SLC4A2, SLC60A2, SLC67A1, SLC6A12, SLC7A10, SLC7A3, SLC9A2, SLCO2A1, SLCO4C1, SLIT1, SLTM, SMCO3, SMG6, SMUG1, SMURF1, SORCS2, SOX30, SPATA16, SPATS2L, SPP1, SPRED1, SPTAN1, SPTBN5, SREBF1, SRPK1, ST6GALNAC1, STARD13, STK11IP, STK35, STPG3, STRIP1, STX17, STXBP1, STYK1, STYXL1, SUCO, SVIL, SYNC, SYNPR, SYT1, SYT10, SYT4, SZT2, TAF1B, TAF6, TBC1D2B, TBL3, TCF7, TCFL5, TEAD1, TECPR1, TFCP2L1, TGM4, THBS4, TIMP2, TMCO4, TMEM131, TMEM131L, TMEM179, TMEM258, TMEM259, TMEM39B, TMPRSS15, TMTC4, TNFRSF19, TNFSF11, TNFSF4, TNPO1, TNR, TNXB, TOB2, TOGARAM1, TPM1, TPTE2, TRAM1, TRHDE, TRIM65, TRIO, TRIP12, TRPC3, TRPM7, TRPV6, TSNAXIP1, TSPAN12, TTC12, TTC16, TTLL11, TTPAL, TUBB2A, TUBGCP4, TUT4, UBASH3B, UBXN2B, UCHL1, UGT2A1, UPK1B, UPP2, USP24, USP31, USP37, USP42, USP7, VSTM2L, WASF3, WASHC4, WDFY3, WDR72, WNT1, WNT11, WSCD2, YKT6, YTHDC2, ZBTB37, ZC2HC1B, ZDHHC23, ZFAND6, ZFYVE16, ZFYVE26, ZNF318, ZNF366, ZNF507, ZNF593, ZNF598, ZNHIT6, ZSWIM6

Column: Table_5.XLSX-Sheet1-Unnamed_4
Caption: Click here for additional data file
Genes (583): ABCF2, ABL2, ABLIM1, ABLIM2, ABLIM3, ACACB, ACAN, ACSF3, ACSL6, ACSM5, ACSS2, ACVR1C, ADAM20, ADAMTS18, ADAMTS20, ADAT2, ADCY8, ADGRB3, ADGRL4, ADORA3, ADRA1D, AGBL1, AGMO, AGRP, AGTR1, ALDH3B1, ALKAL2, ALLC, ALX1, AMN1, AMT, ANGPTL3, ANKRD13C, ANO10, ANXA11, APOA2, ARHGAP28, ARL4C, ASB14, ATG16L1, ATOH7, ATRNL1, AVP, B4GALT1, BAIAP2L2, BANK1, BCAR3, BCL10, BHLHE22, BMP10, BRD1, C1QTNF8, C2CD2, C2CD3, CACFD1, CACNG2, CALB1, CALML3, CALN1, CAPN13, CAPN7, CAPN8, CASS4, CBX7, CCKAR, CCKBR, CCNI2, CD226, CDH3, CDHR2, CENPN, CEP250, CFAP263, CFAP57, CFAP58, CFAP77, CFI, CHGA, CIB3, CLDN10, CLDN11, CLIP1, CLPS, CLTA, CNDP1, CNGA2, CNNM1, CNR2, CNTRL, COCH, COL11A1, COL25A1, COL26A1, COL9A1, COL9A2, COLQ, COX18, CPNE4, CPS1, CRB1, CSGALNACT1, CSRNP3, CTH, CTIF, CTNNA1, CTSO, CUL4B, CYFIP2, CYP26C1, CYP27C1, CYP2D6, CYSLTR1, DAW1, DDIT3, DDX49, DDX50, DENND6A, DEUP1, DGKH, DLAT, DLK2, DLX5, DMBX1, DMP1, DMRT3, DNAH10, DNAH17, DNAI3, DNAI4, DNAJB8, DNAJC5B, DOCK5, DOK3, DOLPP1, DOP1A, DPAGT1, DPF2, DRC11, DROSHA, DSEL, DSG4, DUSP5, ECHDC1, ECHDC2, EFHB, EHBP1, EIF2AK4, ELK4, ELL2, EML5, EPHA6, ERCC6L2, ESYT3, ETAA1, ETV5, EVC, EXOC5, F13B, FABP6, FAM107A, FAM161A, FAM167A, FAM219A, FAM78B, FAM81A, FASTKD3, FAXDC2, FBLN1, FBP1, FBXL12, FBXL18, FBXO32, FBXO42, FCAMR, FER1L6, FETUB, FEV, FGA, FGB, FGF10, FGF12, FGF3, FGF5, FGG, FLT4, FMNL2, FNIP1, FOXL2, FREM1, FRMD5, FSTL4, FZD3, GAA, GABRA2, GAL3ST2, GALNT2, GAP43, GATM, GBX1, GC, GCG, GCLC, GCN1, GCNT4, GDF9, GDNF, GEMIN4, GFI1B, GHITM, GHSR, GLG1, GLIS1, GMIP, GNAZ, GNB1, GPLD1, GPR142, GPR143, GPR15, GPR160, GPR55, GPR65, GRIA4, GRID1, GRIK1, GSC, HCN4, HECW2, HERC2, HERC4, HGFAC, HNRNPK, HOXA3, HOXA5, HOXA9, HOXB1, HPCA, HPGD, HSPA14, HTR1F, ICMT, ID2, IFIH1, IFT140, IGF2, IGSF9B, IL13RA1, IL6, IL7R, ING2, INPPL1, INTS11, IQCK, IQSEC1, IRF5, IRF9, ITGB3BP, ITGB4, ITIH6, KANSL3, KAT6A, KAT6B, KBTBD12, KCNA1, KCNE2, KCNIP2, KCTD16, KHSRP, KIAA0319, KIAA0825, KIAA1549, KIAA1549L, KL, KLF4, KLHDC7A, KLHL4, KPNA4, KRT5, KRT80, KRTAP10-4, KY, LAMC3, LAMP3, LCT, LGALS3, LGALS8, LGI1, LLPH, LMOD3, LPIN1, LRATD1, LRCH1, LRIF1, LRIG1, LRP1B, LRRC3B, LRRFIP1, LRRIQ4, LRRN1, LRRTM3, LSM14A, LTBP2, MAB21L2, MAK, MAPK10, MAPK12, MAPK14, MARF1, MATN4, MC4R, MCTP1, MCUB, MEAK7, MEGF11, METTL5, METTL8, METTL9, MGAM, MGP, MLH1, MMP10, MPP3, MREG, MRPS27, MRRF, MSANTD1, MSI1, MSRB1, MTCH1, MTM1, MTTP, MYL1, MYO19, NAF1, NALCN, NARS2, NCOA1, NCOA5, NCOR1, NCSTN, NDST3, NDUFB2, NDUFS1, NEUROG1, NF2, NGB, NHLH2, NHLRC3, NIF3L1, NIN, NINJ2, NKAIN2, NMBR, NOC4L, NOL6, NOX5, NPR3, NR1H4, NRG2, NTM, NTMT2, NUDT6, OBSL1, OCRL, ODF1, OPN1LW, OSBPL6, OTOF, OTOG, P2RY2, PABPC1, PABPC4, PAPLN, PCCA, PCDH8, PCNX4, PDCD2, PDE7A, PDZD2, PER2, PEX16, PEX5L, PFN3, PIGA, PIGR, PIK3AP1, PIK3C3, PLAT, PLD5, PLEKHA6, PLEKHG1, PLIN1, PLIN3, PLXNA4, PNPLA7, PNPT1, POLR3G, POM121, PPARG, PPL, PRPF19, PRR15, PRR5, PRR9, PSPH, PTPN5, PTPRU, PUS7L, PVALB, RAB33A, RAB36, RABGAP1, RAG2, RALGAPA1, RELCH, RFX3, RFX8, RGL1, RHOG, RIC8A, RIPK2, RIPOR2, RNF216, RNF44, ROM1, RPL7, RPRML, RPS12, RPS6KA2, RRH, RUNX2, RXFP1, RXFP2, RXFP3, RYR3, SACK1D, SAMSN1, SCAMP5, SCAPER, SCFD2, SCN1A, SCTR, SCYL3, SELE, SERPINB10, SERPINB2, SFRP4, SGF29, SH3BP1, SHC4, SIM1, SIX6, SLA, SLAIN1, SLC12A4, SLC12A5, SLC13A5, SLC16A4, SLC17A8, SLC17A9, SLC18B1, SLC23A1, SLC23A3, SLC26A7, SLC28A2, SLC33A1, SLC35B2, SLC36A4, SLC3A1, SLC5A1, SLC5A9, SLC6A15, SLC6A19, SLC6A20, SLC7A11, SLCO5A1, SMAD5, SMOC1, SNAP25, SNTG2, SORCS1, SOX14, SPAG4, SPAG9, SPCS1, SPIRE1, SPOCK3, SPRY4, SPTSSB, SRF, SRM, SSX2IP, ST8SIA5, STARD3NL, STEAP1, STK24, STOML3, STRA8, SUSD2, SYNE1, SYNE3, SYNJ2BP, TAAR5, TACR2, TAPBPL, TBCK, TBX4, TBXAS1, TCF25, TECTB, TEF, TENM1, TENT5C, TERB1, TET3, TFB1M, THRB, THRSP, TIMM10, TIPRL, TM4SF4, TMC1, TMEM14A, TMEM151B, TMEM242, TMEM9, TNFSF15, TNMD, TNN, TOGARAM2, TOX3, TPBG, TPD52L1, TRANK1, TRARG1, TRH, TRIM25, TRIM36, TRMT61A, TRMU, TRPM8, TSSK6, TTC7B, UAP1L1, UBAC2, UGT1A6, UIMC1, UNC13A, UNC45A, UNC45B, USP16, USP35, USP36, USP45, UST, UTP25, VBP1, VCPIP1, VDR, VEGFD, VTCN1, WDR31, WDR83, WFIKKN1, WNT8A, XKR8, XRN1, YAE1, YTHDC1, ZBTB46, ZBTB7A, ZFHX4, ZFPM1, ZHX3, ZIC2, ZNF385D, ZNF511, ZNF618, ZNF76, ZNF805, ZP3, ZSWIM8, ZZEF1

Column: Table_4.XLSX-Sheet1-Unnamed_4
Caption: Click here for additional data file
Genes (889): AASDH, AASS, ABCA13, ABCC4, ABHD13, ABI3, ABRA, ACACA, ACAP2, ACHE, ACOD1, ACTL6A, ACTN1, ADAM12, ADAMTS12, ADAMTS3, ADCY2, ADGRD1, ADH5, ADRA1A, ADRA2B, AFAP1L1, AGFG1, AGR2, AGRN, AGT, AGTR2, AGXT2, AHDC1, AHSG, AIFM3, AK2, AK9, AKAP12, AKAP7, AKT3, ALB, ALX4, AMDHD1, AMHR2, AMPD1, AMPH, ANAPC4, ANKFY1, ANKRD1, ANKRD31, ANKS1B, ANKS6, ANO2, AP2B1, AP4S1, APCDD1, APOA1, ARAP3, ARHGAP32, ARHGAP42, ARHGEF37, ARHGEF38, ARHGEF4, ASB13, ASB15, ASCL3, ASPN, ASXL3, ASZ1, ATF3, ATG2B, ATN1, ATP11C, ATP13A4, ATP6V0A4, ATP6V0C, ATP8A1, ATP8A2, ATRN, AXIN1, B3GALNT2, B3GALT5, B3GAT1, BACH2, BBOF1, BBS4, BBX, BCAP31, BCL2L15, BCR, BDKRB2, BFSP1, BHLHE23, BIRC7, BLTP1, BMP15, BMP2, BMP5, BMP6, BMPER, BMX, BNC1, BOK, BRD2, C1GALT1, C1QL3, C4BPA, C6, CACNA1H, CADPS, CALR3, CAMTA1, CARD11, CASP7, CAVIN4, CBLN2, CBY2, CCDC18, CCDC3, CCDC34, CCDC73, CCL19, CCL4, CCM2L, CCN1, CCN2, CCNA2, CCR6, CCSER2, CD109, CD2, CD44, CDC20B, CDC42BPA, CDH17, CDH18, CDH22, CDH23, CDON, CDX1, CELSR3, CENATAC, CENPM, CENPU, CEP55, CERS3, CFAP144, CFAP206, CFAP251, CHAF1B, CHAT, CHD2, CHD6, CHERP, CHODL, CHRD, CHRNA2, CHRNA7, CHST1, CHST3, CHSY1, CIDEC, CILP, CIMAP2, CKMT2, CLASP1, CLDN14, CLDN2, CLIP2, CLVS2, CMPK2, CMTM6, CNKSR2, CNNM2, CNR1, CNTNAP5, COBL, COL12A1, COL13A1, COL15A1, COL24A1, COL4A4, CPNE2, CRB2, CREB1, CREB3L2, CREBBP, CRHR1, CRISP2, CRY1, CRYBB3, CSDC2, CSF2, CTNND1, CTXN1, CX3CR1, CYP21A2, CYP2J2, CYP7B1, DAGLA, DAPK2, DAZL, DCLK1, DDC, DDX4, DDX43, DDX60, DENND11, DENND2D, DES, DGCR2, DHCR24, DHPS, DHRS9, DIAPH1, DIP2C, DIPK1B, DISP3, DLG2, DMRT1, DNAH1, DNAJB13, DNAJB14, DNAJB6, DNAJC17, DNAJC6, DNMT3B, DOCK8, DOK6, DPP4, DRC10, DRD1, DSCAML1, DSE, DTNA, DTX2, DUOXA1, DUSP7, DZANK1, EFCAB5, EIF3B, ELAVL2, ELAVL3, EMILIN2, ENC1, ENKUR, ENO3, ENO4, EPB41L3, EPB41L5, EPHX4, ERBIN, ERP27, ESCO2, ESRP2, ESRRB, ETFB, ETNK2, EVL, EXOC4, FABP2, FAM135B, FAM167B, FAM168A, FAM180A, FAP, FAT2, FAT3, FBLN7, FBXL7, FCGBP, FCRL2, FGD5, FGD6, FGF13, FGF4, FGFBP2, FHIP1A, FHOD3, FNBP1, FOS, FOXA2, FOXP1, FRAS1, FREM3, FTSJ1, FUBP3, FUT9, FZD8, FZR1, GABRA3, GABRD, GABRR3, GAD2, GAL3ST1, GALNT13, GALNT16, GAREM1, GCGR, GCNT2, GDAP2, GFRA3, GGT5, GHRH, GIMAP5, GIMAP8, GINS1, GINS3, GJA8, GKN2, GLI2, GLP1R, GLRX, GLYCTK, GLYR1, GNA12, GNAS, GNB3, GNL2, GOLT1A, GPR119, GPR141, GPR157, GPR85, GPRC6A, GPT2, GRAP2, GREB1, GREB1L, GREM2, GRIA2, GRIFIN, GRIN2A, GRIN3A, GRM7, GSG1, GTPBP2, GUCA1A, GUF1, GYS2, HACD4, HAPLN1, HAVCR1, HBE1, HBZ, HDHD5, HELQ, HHLA2, HIBADH, HIP1R, HMGA1, HMGCS1, HMOX1, HNF4A, HNF4G, HOXC13, HOXD10, HPS1, HPX, HSF4, HTR1D, HTR5A, IFI6, IFNG, IFT52, IFT54, IFT57, IGFN1, IGLL1, IGSF10, IKZF5, IL12A, IL13RA2, IL1B, IL1RAPL1, IL1RN, IL22RA1, IL23R, IL5RA, IL9, INO80, INPP4B, INPP5J, INSYN2A, INTS3, INTS6, IQCJ, ISYNA1, ITCH, ITGB6, ITPKB, ITPR2, ITPRIP, JAG2, JAKMIP3, JMJD7, JPH3, KANSL1, KCNC2, KCNH1, KCNK1, KCNK16, KCTD3, KIAA1217, KIAA2013, KIF1B, KIF26A, KLHL2, KLHL35, KMT2A, KYNU, LAMA1, LAMB4, LCAT, LDLRAP1, LEF1, LGR6, LHX5, LHX9, LIMCH1, LMO3, LONP2, LOXL4, LRIT3, LRP11, LRP2, LRRC72, LRRC8D, LRRIQ1, LRRK1, LRRK2, LTBP1, LUZP2, LYRM2, LYZ, LZTS3, MACF1, MAGI2, MAOB, MAP1B, MAP2K6, MAP3K19, MAP4, MAP7, MARVELD3, MAS1, MAST2, MAST3, MAST4, MATN1, MBNL3, MBOAT1, MBP, MCF2L, MCHR2, MCMDC2, MED19, MICAL2, MICAL3, MIGA2, MISP, MLC1, MLLT1, MLLT11, MLPH, MLXIP, MME, MMP1, MMP17, MMP27, MND1, MORN2, MPHOSPH8, MRPL15, MRPL50, MTCL2, MTHFD1L, MUC2, MX1, MYBPC1, MYF5, MYH7, MYLK, MYLK4, MYO1D, MYO3B, MYO6, MYORG, NACAD, NADK2, NATD1, NAV3, NBEA, NEK5, NEK8, NF1, NFAT5, NFKBIE, NFYA, NHLRC4, NKRF, NLGN1, NLGN3, NLN, NOL8, NOVA1, NPAS3, NPFFR1, NPR1, NPVF, NPY2R, NPY5R, NR0B2, NRAS, NRIP3, NSMF, NT5C2, NTHL1, NUAK2, NUDT9, NUFIP1, NUP93, NVL, NXT2, NYAP2, OBSCN, OSBPL5, OSGIN1, OSTN, OTOGL, OTOL1, OTOP3, OTX2, OVOL2, P3H2, PABIR2, PAK2, PAK3, PAN3, PAQR5, PARP12, PARP6, PARP8, PARS2, PATJ, PAX2, PCK1, PCLO, PCM1, PCSK5, PDCD1LG2, PDCL3, PDE4C, PDE5A, PDE6G, PDGFD, PDHA1, PDZK1, PER3, PFDN1, PGP, PGPEP1, PHEX, PHOX2A, PIK3C2B, PIM3, PLA2G10, PLCB2, PLCG1, PLCH1, PLCL1, PLEKHH1, PLG, PLXNB2, PML, PMP2, POLG, POLN, POP1, PPEF2, PPFIA1, PPFIA2, PPFIBP1, PPIP5K1, PPP1R10, PPP2CA, PPP2R2C, PRDM12, PRKAB1, PRKCA, PRKCB, PRKCE, PROK1, PRPF4, PRR5L, PSTPIP1, PTCH1, PTPN13, PTPN21, PTPRQ, PTPRR, PTPRS, PTRH2, PTX3, PWWP2B, QRFPR, QSOX2, RAB40C, RAB5B, RAB8B, RALGPS1, RANBP9, RAP1GAP, RASA4, RASL10A, RB1CC1, RBFOX1, RBL1, RBM22, RC3H2, RCCD1, RCVRN, RELA, RET, RFX6, RFXANK, RGS11, RGS12, RHOBTB3, RIC3, RIMKLB, RNF128, RNF157, RNF2, RNF208, ROBO1, ROBO2, ROBO4, RPL24, RSPH10B, RSPH14, RTEL1, RWDD2A, SALL4, SAMD9L, SANBR, SARNP, SASH1, SCD5, SCG2, SCLT1, SCML2, SCML4, SCN2A, SCN8A, SCNN1G, SCP2, SDR42E2, SEC13, SEC14L1, SEC22C, SEC62, SEC63, SEMA6A, SENP2, SERPINA4, SERPINA5, SETBP1, SEZ6L, SFN, SFSWAP, SFTPC, SGCD, SGSM3, SH3KBP1, SHANK2, SHC2, SHOX, SHROOM2, SIM2, SIPA1L2, SLC10A4, SLC11A1, SLC13A2, SLC15A5, SLC18A2, SLC19A3, SLC1A7, SLC20A1, SLC22A4, SLC24A1, SLC24A3, SLC24A4, SLC25A36, SLC25A42, SLC26A3, SLC27A6, SLC30A10, SLC30A8, SLC31A2, SLC37A3, SLC38A7, SLC39A12, SLC39A8, SLC45A1, SLC47A1, SLC4A2, SLC60A2, SLC67A1, SLC6A12, SLC7A10, SLC7A3, SLC9A2, SLC9A3, SLCO1A2, SLCO1C1, SLCO2A1, SLCO4C1, SLIT1, SLITRK6, SLTM, SMCO3, SMG6, SMPD4, SMUG1, SMURF1, SNAPC4, SNX8, SON, SORCS2, SOX30, SPAG16, SPATA16, SPATA17, SPATS2L, SPECC1L, SPINK7, SPP1, SPRED1, SPTAN1, SPTBN5, SREBF1, SRPK1, SSBP3, SST, ST3GAL3, ST6GALNAC1, STAG2, STARD13, STAT1, STK11IP, STK35, STPG3, STRIP1, STX17, STXBP1, STYK1, STYXL1, SUCLG1, SUCO, SVIL, SVOPL, SWAP70, SYNC, SYNPR, SYT1, SYT10, SYT4, SZT2, TAF1B, TAF6, TARP, TBC1D2B, TBC1D8, TBCE, TBL3, TBX15, TBX22, TCF4, TCF7, TCFL5, TEAD1, TECPR1, TET2, TFCP2L1, TGM4, THBS4, TIAM2, TIMP2, TMCO4, TMEM131, TMEM131L, TMEM132D, TMEM179, TMEM220, TMEM255B, TMEM258, TMEM259, TMEM39B, TMPRSS15, TMPRSS2, TMPRSS6, TMTC4, TNC, TNFRSF19, TNFSF10, TNFSF11, TNFSF4, TNNC2, TNPO1, TNR, TNXB, TOB2, TOGARAM1, TPM1, TPTE2, TRAM1, TRHDE, TRIM3, TRIM65, TRIO, TRIP12, TRPA1, TRPC3, TRPC7, TRPM7, TRPV6, TSNAXIP1, TSPAN12, TTC12, TTC16, TTC39A, TTLL11, TTN, TTPAL, TTR, TUBB2A, TUBGCP4, TUT4, TXNRD1, UBASH3B, UBXN2B, UCHL1, UCKL1, UGT2A1, UPK1B, UPP2, USF3, USP24, USP31, USP37, USP42, USP7, UTP23, UTS2R, VANGL2, VRTN, VSTM2A, VSTM2L, VWDE, WASF3, WASHC4, WDFY3, WDR72, WIPF3, WNT1, WNT11, WNT8B, WSCD2, XPO6, YKT6, YTHDC2, ZAR1L, ZBTB24, ZBTB37, ZBTB38, ZC2HC1B, ZC3H12D, ZC3H18, ZDHHC23, ZDHHC5, ZFAND6, ZFYVE16, ZFYVE26, ZNF318, ZNF366, ZNF507, ZNF593, ZNF598, ZNF804B, ZNF839, ZNHIT6, ZSWIM6
